Source: Rummagene, which extracts columns of genes from supplementary tables. Genes are given as human symbols even where the study used another organism, and not in the table's order.

Genes (31): ATP5PF BAG6 C12orf57 C2 C3 C4A C5 C6 C6orf47 C7 C9 CD80 CLIC1 ELSPBP1 ENPP3 F10 F11 F12 F2 F3 F5 F7 F8 F9 GPANK1 HMX1 MSH5 NDUFA2 PRB3 RLN2 WHR1
Column: 12864_2016_2638_MOESM6_ESM.xlsx-atoh1a-Position

Genes (13): BAG6 C6orf47 CLIC1 F10 F11 F12 F7 F8 F9 GPANK1 MSH5 PRB3 WHR1
Column: 12864_2016_2638_MOESM6_ESM.xlsx-htr3a-Unnamed_9

Genes (39): ACKR2 ARHGEF15 ATP5PF BAG6 C12orf57 C2 C3 C4A C5 C6 C6orf47 C7 C9 CD80 CENPX CLIC1 DIO2 DIO3 ELSPBP1 ENPP3 F10 F11 F12 F2 F3 F5 F7 F8 F9 GPANK1 HMX1 MAB21L3 MSH5 NDUFA2 PRB3 RLN2 UBA7 USE1 WHR1
Column: 12864_2016_2638_MOESM8_ESM.xlsx-nrxn1a-Position

Paper: PMC4857255
